Gene lists read by software from the paper's tables and supplementary files (Rummagene). Names were converted to human gene symbols, whatever the organism studied; row order is not kept.

Genes (6): APOA1 APOA4 APOC3 LCAT PON1 PON3
Column: main.nxml--Protein
Caption: were differentially expressed in subjects with incident CVD events as compared with control subjects (**Table 2**)  PRM analysis of HDL proteinsPON3PON1APOC3LCATAPOA4APOA1

Paper: PMC8566900
